Paper: PMC11808400
Source: Rummagene, which extracts columns of genes from supplementary tables. Genes are given as human symbols even where the study used another organism, and not in the table's order.

Column: SC-016-D5SC00112A-s001.pdf-2-Atom
Genes (9): C12orf57 C2 C3 C4A C5 C6 C7 C9 PSMD1
